Paper: PMC11633379
Gene lists read by software from the paper's tables and supplementary files (Rummagene). Names were converted to human gene symbols, whatever the organism studied; row order is not kept.

Column: mbio.02671-24-s0005.xlsx-Sheet0-Supplementary_Table_4_Upstream_Regulator_analysis_of_host_pathways_in_response_to_A_fumigatus_strain_Af293_infection
Genes (718): ABCB4, ABCG1, ACKR2, ACSS2, ACTB, ADA, ADAM10, ADAM17, ADAMTS12, ADGRF5, ADRB2, AGER, AGK, AGT, AHSG, AIRE, AKAP12, AKT1, ALDH1A2, ALOX5, AMBRA1, ANGPTL2, ANKRD42, ANXA1, APEX1, APOA1, APOE, AREG, ARHGAP21, ARL4D, ARRB2, ASXL1, ASXL2, ATF2, ATF3, ATF4, ATF6, BACE1, BACH1, BACH2, BANF1, BAX, BCL2L11, BCL3, BCL6, BHLHE40, BID, BMP4, BMX, BRD2, BRD4, BSG, BTC, BTG2, BTK, C1QA, C2CD5, C3, C5, C5AR1, CA4, CALR, CAMK4, CAPN6, CARD9, CARM1, CASP1, CASP4, CASR, CAVIN1, CBL, CBX5, CBX7, CCDC50, CCL2, CCL3, CCL5, CCN2, CCNC, CCND1, CCR2, CD14, CD24, CD28, CD36, CD38, CD3E, CD40, CD40LG, CD44, CDH1, CDKN1A, CDX1, CEBPA, CEBPB, CEBPE, CFTR, CGAS, CHADL, CHD1, CHRNA7, CHUK, CIDEC, CITED2, CKAP2L, CKS1B, CLEC10A, CLEC14A, CLEC1B, CLEC4E, CLEC7A, CLOCK, CLU, CMKLR1, CNR1, COCH, COL18A1, COL5A1, COMMD3-BMI1, COP1, CREB1, CREBBP, CREG1, CREM, CRP, CSF1, CSF1R, CSF2, CSF3, CTCF, CTLA4, CTNNB1, CTSB, CTSG, CTSK, CTTN, CUL3, CUX1, CXCL12, CXCL2, CXCL8, CXCR4, CYB5R4, CYP1A1, CYP1A2, CYP1B1, CYP2E1, DDB1, DDIT4, DGKA, DHX9, DIO3, DLX1, DMD, DNAJB6, DNASE2, DOCK8, DRD2, DSP, DUSP1, DUSP11, DYRK1A, DYSF, E2F1, E2F6, EBF2, ECSIT, EFNA1, EFNA2, EFNA3, EFNA4, EFNA5, EGF, EGFR, EGR1, EHF, EHMT1, EIF2AK2, EIF2AK3, EIF4B, EIF4E, EIF6, ELANE, ELAVL1, ELOVL3, EMD, EP300, EP400, EPCAM, EPHX2, ERBB2, ERBB3, EREG, ERG, ESR1, ESR2, ETS2, ETV3, ETV6, EXT1, F13A1, F2, F2R, F2RL1, F9, FABP4, FAR1, FAS, FASN, FBN1, FCGR2A, FDPS, FEM1A, FERMT2, FGF2, FGF8, FKBP10, FOS, FOSL1, FOXA1, FOXA2, FOXC1, FOXC2, FOXF1, FOXL2, FOXM1, FOXO1, FRS3, FST, FSTL1, FTO, GABARAP, GABARAPL1, GABARAPL2, GATA1, GATA2, GATA3, GATA6, GFI1, GHR, GLI2, GLIS1, GLIS2, GNA13, GNAQ, GNAS, GPBAR1, GPER1, GPR15LG, GPR84, GPS2, GPX1, GPX8, GRB2, GRN, H2AZ1, HAND2, HBB, HCAR2, HDAC3, HDAC4, HEMK2, HFE, HIBCH, HIF1A, HIVEP1, HMG20A, HMGB1, HMGB2, HMOX1, HNF1A, HOXA3, HOXA4, HOXA5, HRG, HSPD1, HTR7, HTT, IFI16, IFIH1, IFITM3, IFNAR1, IFNG, IFNL1, IGF1, IGF1R, IGF2BP1, IKBIP, IKBKB, IKBKE, IKBKG, IL10, IL11RA, IL12A, IL13, IL15, IL17A, IL17C, IL17RA, IL17RD, IL18, IL1A, IL1B, IL1R1, IL1R2, IL1RN, IL2, IL21, IL22, IL23A, IL27RA, IL33, IL36A, IL36R, IL37, IL4, IL4R, IL5, IL6, IL6R, ILKAP, IMMT, INHA, INPP5D, INSIG1, IPMK, IRAK1, IRF1, IRF2, IRF2BP2, IRF3, IRF7, IRF9, IRGM, ITCH, ITGA11, ITGA9, ITGAM, ITGAV, ITGB1, ITGB3, ITPR2, IZUMO1R, JAG2, JAK1, JAK2, JUN, JUNB, KCNJ10, KCNN4, KDM1A, KDM3A, KDM5B, KDM6B, KITLG, KL, KLF15, KLF2, KLF5, KLF6, KLK5, KRAS, KRT16, KRT17, L2HGDH, LACTB, LAMA5, LEP, LGALS3, LILRB4, LIN28A, LIN9, LLGL2, LOXL1, LRBA, LRP1, MACROH2A1, MAGI1, MALT1, MANF, MAOA, MAP2K1, MAP2K3, MAP3K1, MAP3K14, MAP3K2, MAP3K8, MAP4K4, MAPK14, MAPK3, MAPK7, MAPK8, MAPK9, MAPKAPK2, MAPT, MARK2, MAT1A, MAVS, MBD2, MDK, MDM2, MED1, MEF2C, MET, METTL3, MFAP4, MFN2, MFSD2A, MGA, MITF, MKNK1, MMP1, MNT, MOG, MRGPRX3, MST1, MST1R, MTOR, MUC1, MVP, MXD1, MYB, MYBL2, MYC, MYD88, MYH9, MYOCD, MYOD1, MYOF, N4BP1, NCF1, NCOA3, NCR2, NCSTN, NEDD9, NEIL2, NFAT5, NFATC1, NFATC2, NFATC3, NFIC, NFKB1, NFKBIZ, NFYC, NGF, NHERF1, NLRC4, NLRP12, NLRP3, NLRX1, NOD2, NONO, NOS1, NOS2, NOSTRIN, NOX4, NPM1, NPR1, NR1H2, NR1H3, NR1H4, NR3C1, NR3C2, NR4A1, NRG1, NSUN6, NT5E, NTRK2, NUMB, NUPR1, OLR1, OPA1, OSCAR, OSM, OVOL2, P2RX4, P2RY4, PAF1, PAK1, PAK2, PALMD, PANX1, PARP1, PARP2, PAX1, PCLAF, PCSK9, PDCD1, PDE10A, PDGFB, PEBP1, PECAM1, PELI2, PEX5, PF4, PFKFB3, PFKP, PGF, PGLYRP2, PGR, PHLDA1, PIEZO1, PIK3C3, PITX2, PIWIL4, PKM, PLA2G2A, PLA2G2D, PLA2G4A, PLAU, PLCE1, PLG, PNPLA7, PNPT1, PON1, PON2, POU2F2, POU5F1, PPARGC1A, PPARGC1B, PPT1, PRDM1, PRKAA1, PRKAA2, PRKACA, PRKCA, PRKCB, PRKCD, PRKCE, PRKD1, PRL, PRMT1, PSMB11, PSME3, PTCH1, PTEN, PTGER2, PTGES, PTGIS, PTGS1, PTGS2, PTH, PTK2, PTN, PTPRJ, PYCARD, RAB2A, RABL6, RAF1, RALBP1, RARG, RB1, RBL2, RC3H1, REL, RELA, RELB, RETN, RETNLB, RGMB, RIGI, RIPK1, RIPK2, RNASEH2B, RNF138, RNF5, ROR1, RORA, RPL13A, RPSA, RRAS2, S100A9, S1PR4, SAA1, SACK1A, SAMSN1, SASH1, SAV1, SCD, SCGB1A1, SELENOS, SEMA7A, SERPINB7, SERPIND1, SERPINE2, SETX, SFMBT1, SFRP1, SGPP1, SIAH1, SIAH2, SIGIRR, SIGLEC8, SIRT6, SIX1, SKIC2, SLC15A4, SLC47A1, SMAD3, SMARCA4, SMTNL1, SNRPB, SOCS1, SORL1, SOST, SOX17, SOX2, SOX4, SOX7, SPIB, SPP1, SPRY2, SPZ1, SRA1, SREBF1, SRF, ST8SIA1, STAG2, STAP2, STAR, STAT1, STAT3, STAT4, STAT5A, STING1, STK11, STK24, STK3, STK40, STX18, SUCNR1, SUPT20H, SYK, SYVN1, TAF4, TAFAZZIN, TAL1, TASL, TASP1, TBX5, TCF7L2, TCL1A, TERT, TET3, TFEB, TFRC, TGFA, TGFB1, TGFB2, TGFBR1, TGFBR2, TGM2, TICAM1, TICAM2, TIMP1, TIMP3, TINCR, TIPE1, TIPE2, TIRAP, TLN1, TLR2, TLR3, TLR4, TLR5, TLR7, TLR8, TLR9, TNC, TNF, TNFAIP6, TNFRSF12A, TNFRSF1A, TNFRSF1B, TNFRSF25, TNFSF12, TNFSF14, TNIP1, TOR1AIP1, TOX, TP63, TP73, TPH1, TRAF1, TRAF3IP2, TRAF6, TREM1, TREX1, TRIM24, TRIM3, TRPC1, TRPS1, TRPV4, TSC2, TSPO, TTR, TWIST1, USP18, USP38, USP8, UXT, VCP, VEGFA, WFS1, WTAP, YAP1, YBX1, YTHDF1, ZBP1, ZBTB10, ZBTB16, ZBTB7B, ZEB1, ZFP36, ZFP91, ZMPSTE24, ZNF106, ZNF281
